Paper: PMC8275032
Gene lists read by software from the paper's tables and supplementary files (Rummagene). Names were converted to human gene symbols, whatever the organism studied; row order is not kept.

Column: DataSheet2.XLSX-Disease_targets-Gene_Symbol
Caption: Click here for additional data file
Genes (1058): ABCA1, ABCB1, ABCB11, ABCB4, ABCB7, ABCC1, ABCC2, ABCC3, ABCC4, ABCG2, ABCG5, ABL1, ACACA, ACADVL, ACE, ACHE, ACOX1, ACP1, ACP5, ACTN4, ADA, ADAMTS13, ADAMTS20, ADH1B, ADH1C, ADH6, ADIPOQ, ADORA2A, ADRB2, AFP, AGER, AGT, AGTR1, AGTR2, AGXT, AHCY, AHI1, AHR, AIFM1, AIM2, AKNAD1, AKR1A1, AKT1, AKT2, ALAD, ALB, ALDH2, ALDH3A1, ALDH9A1, ALDOB, ALG10B, ALG8, ALK, ALOX5, ALPL, ALPP, ALYREF, ANGPT1, ANGPT2, ANPEP, ANXA2, ANXA5, AOC3, AOX1, APAF1, APEX1, APOA1, APOB, APOC3, APOE, APOH, APOL1, APP, AQP1, AR, ARF1, ARG1, ARHGEF35, ARR3, ARSA, ARSH, AS3MT, ASF1B, ASGR2, ASS1, ATF3, ATF7, ATG5, ATM, ATP12A, ATP1B2, ATP2C1, ATP5MC1, ATP7A, ATP7B, ATP8B1, ATP8B4, AURKA, AURKB, AVP, AVPR2, B2M, BAAT, BAD, BAK1, BAX, BCHE, BCL2, BCL2L1, BCL2L11, BCL6, BCL9, BDNF, BECN1, BGLAP, BID, BIRC2, BIRC3, BIRC5, BLK, BLVRB, BMP6, BPI, BRAF, BRCA1, BSG, BTK, BTNL2, C1QA, C1QB, C1R, C1S, C2, C3, C4A, C4B, C5, C5AR1, C8orf58, CACNA1S, CALCA, CALCB, CALR, CAMP, CAMTA1, CAPN12, CASK, CASP1, CASP10, CASP2, CASP3, CASP7, CASP8, CASP9, CASQ1, CASR, CAT, CAV1, CBS, CCDC102B, CCDC66, CCK, CCL11, CCL15, CCL17, CCL19, CCL2, CCL21, CCL22, CCL27, CCL3, CCL4, CCL5, CCN1, CCN2, CCNA2, CCNB1, CCND1, CCNE1, CCR2, CCR3, CCR5, CCR6, CCR7, CD163, CD19, CD1D, CD22, CD247, CD27, CD274, CD276, CD28, CD34, CD36, CD38, CD4, CD40, CD40LG, CD44, CD46, CD5, CD55, CD68, CD69, CD70, CD79A, CD80, CD86, CD8A, CDC42, CDH1, CDH16, CDH17, CDH23, CDH5, CDHR4, CDHR5, CDK1, CDK14, CDK2, CDK4, CDK5, CDK6, CDKL2, CDKN1A, CDKN1B, CDKN2A, CDKN3, CEACAM3, CEACAM5, CEBPB, CENPB, CEP290, CES1, CETP, CFB, CFH, CFHR2, CFHR4, CFI, CFLAR, CFTR, CGA, CGB7, CHAT, CHEK2, CHI3L1, CHIC1, CHIC2, CHIT1, CHKA, CHKB, CHMP1B, CHMP4B, CHUK, CIITA, CLDN11, CLDN2, CLU, CNR1, CNTNAP2, COL1A1, COMT, COX16, COX5A, COX7A2, CP, CPOX, CPS1, CPT1A, CPT2, CR1, CR2, CREB1, CRH, CRP, CSAG2, CSF1, CSF2, CSF3, CSK, CST3, CTLA4, CTNNA1, CTNNB1, CTSB, CTSD, CTSG, CTSL, CX3CL1, CX3CR1, CXCL1, CXCL10, CXCL12, CXCL13, CXCL2, CXCL8, CXCL9, CXCR1, CXCR2, CXCR3, CXCR4, CXCR5, CYB5R3, CYBA, CYBB, CYCS, CYP17A1, CYP19A1, CYP1A1, CYP1A2, CYP1B1, CYP2A6, CYP2B6, CYP2C19, CYP2C8, CYP2C9, CYP2D6, CYP2E1, CYP3A4, CYP3A5, CYP3A7, CYP7A1, DAXX, DBH, DDC, DDIT3, DDX11, DES, DHCR7, DHFR, DIABLO, DKK1, DLAT, DMD, DNAH8, DNAJB11, DNASE1, DNASE1L3, DNM1L, DNMT1, DNMT3A, DOK7, DPP4, DPYD, DRD1, DRD2, DRD3, DRD4, DRD5, DSP, DUSP19, DYNC2I2, DYSF, E2F1, EDN1, EDNRB, EGF, EGFR, EGR1, EIF2AK2, EIF2AK3, EIF2S1, ELANE, ELN, ENG, ENO1, ENO2, EP300, EPHX1, EPHX2, EPO, EPSTI1, ERBB2, ERBB3, ERCC1, ERCC2, ERN1, ESR1, ESR2, ESRRB, ETFA, ETS1, EVPL, EZH2, F10, F13A1, F2, F3, F5, F7, F9, FABP1, FADD, FAS, FASLG, FASN, FBN1, FCGR1A, FCGR2A, FCGR2B, FCGR3A, FCGR3B, FCN2, FCN3, FECH, FGF19, FGF2, FGF21, FGF7, FGFR1, FGFR2, FGFR3, FHIT, FLT1, FLT3, FMO1, FMO4, FMR1, FN1, FOS, FOXA2, FOXJ1, FOXM1, FOXO1, FOXO3, FOXP2, FOXP3, FSTL1, FUS, G6PC1, G6PD, GABRG2, GAD1, GADD45A, GAL, GAPDH, GAS6, GAST, GATA1, GATA2, GATA3, GC, GCDH, GCG, GCH1, GCK, GCKR, GDF15, GDNF, GFAP, GFER, GGT1, GH1, GHR, GHRL, GJB2, GLS2, GLUD1, GLUL, GNAS, GNE, GNLY, GNRH1, GP1BA, GPT, GPX1, GPX2, GPX3, GRHPR, GRIN1, GRIN2A, GRIN2B, GSK3B, GSN, GSR, GSTA1, GSTM1, GSTP1, GSTT1, GUSB, GYS2, GZMB, H2AC18, H2BC21, HADH, HADHA, HAMP, HAVCR1, HAVCR2, HBEGF, HBG2, HCRT, HDAC1, HDAC9, HFE, HGF, HIF1A, HK2, HLA-A, HLA-B, HLA-C, HLA-DMA, HLA-DMB, HLA-DPA1, HLA-DPB1, HLA-DQA1, HLA-DQA2, HLA-DQB1, HLA-DRA, HLA-DRB1, HLA-DRB5, HLA-G, HMBS, HMGB1, HMGCR, HMOX1, HNF1B, HNF4A, HP, HPRT1, HRAS, HRH1, HRH2, HSP90AA1, HSP90B1, HSPA1A, HSPA4, HSPA5, HSPA8, HSPB1, HSPD1, HSPG2, HTR1A, HTR2A, HTR2C, HTR3A, ICAM1, ICOS, ICOSLG, IDH2, IFI16, IFI27, IFIH1, IFNA1, IFNA2, IFNAR1, IFNB1, IFNG, IFNGR1, IFNL3, IGF1, IGF1R, IGF2, IGFBP3, IKBKG, IKZF1, IL10, IL10RA, IL11, IL12RB1, IL13, IL15, IL16, IL17A, IL17F, IL18, IL1A, IL1B, IL1R1, IL1RAPL2, IL1RN, IL2, IL21, IL21R, IL22, IL23A, IL2RA, IL2RB, IL3, IL33, IL4, IL5, IL6, IL7, IL7R, INPP5E, INS, INSR, IRAK1, IRF1, IRF3, IRF4, IRF5, IRF7, IRS1, IRS2, ISG15, ITGA2, ITGA2B, ITGA4, ITGAL, ITGAM, ITGAX, ITGB1, ITGB2, ITGB3, ITIH4, IVD, JAK1, JAK2, JAZF1, JUN, KCNH2, KCNJ11, KCNQ1, KDR, KIAA0319L, KIT, KITLG, KLK3, KLRK1, KMT2A, KMT2D, KNG1, KRAS, KRT18, KRT19, KRT5, KRT7, KRT8, LARS1, LBR, LCAT, LCK, LCN2, LCT, LDLR, LEAP2, LEP, LEPR, LGALS1, LGALS3, LIF, LIG4, LIPA, LIPC, LMNA, LMOD1, LOX, LPL, LRP5, LTA, LTF, LY9, LYN, MAN2A1, MAOA, MAOB, MAP2K1, MAP3K5, MAPK1, MAPK10, MAPK14, MAPK3, MAPK8, MAPK9, MAPT, MARS1, MAT1A, MB, MBL2, MBP, MCL1, MCTP2, MDM2, MECP2, MEFV, MEN1, MET, MGMT, MICA, MIF, MKI67, MLH1, MMP1, MMP14, MMP2, MMP3, MMP7, MMP9, MPO, MRPS17, MSH2, MT-CO2, MT-ND1, MT-ND3, MT-ND6, MTHFR, MTM1, MTOR, MTTP, MUC1, MUC5AC, MX1, MYC, MYCN, MYD88, MYH7, NAGLU, NAMPT, NAT1, NAT2, NBAS, NBN, NCAM1, NDUFS4, NEU1, NFE2L2, NFKB1, NFKBIA, NGF, NGFR, NINJ2, NIPBL, NLRP1, NOS1, NOS2, NOS3, NOTCH1, NOTCH2, NOX4, NPC1, NPC2, NPM1, NPPA, NPPB, NPY, NQO1, NR1H2, NR1H4, NR1I2, NR1I3, NR3C1, NR4A1, NT5E, NTF3, NTRK2, NTS, OAS1, ODC1, OGDH, OGG1, OPRM1, ORAI1, OSM, P4HB, PADI4, PAH, PARK7, PARP1, PAX6, PCK1, PCNA, PDCD1, PDE5A, PDGFB, PDGFRA, PDGFRB, PDYN, PECAM1, PEPD, PF4, PFKL, PHKA2, PHKB, PHKG2, PIK3C2A, PIK3CA, PIK3CG, PIK3R1, PINK1, PKLR, PLA2G6, PLAT, PLAU, PLAUR, PML, PNKP, PNOC, PNPLA3, POLD1, POLG, POLG2, POMC, PON1, POR, POSTN, POU5F1, PPARA, PPARD, PPARG, PPIG, PRDM1, PRDM10, PRDX5, PRF1, PRKAA1, PRKAB1, PRKCA, PRKCD, PRKCI, PRKCSH, PRKCZ, PRKN, PRL, PRNP, PROC, PRTN3, PTCH1, PTEN, PTGS1, PTGS2, PTH, PTK2, PTK2B, PTPA, PTPN22, PTPRC, PTX3, PYGL, QDPR, RAC1, RAD21, RAD51, RAF1, RARA, RARB, RARS1, RASGRP1, RB1, RB1CC1, RBP4, RECK, RELA, REN, REST, RET, RETN, RHOA, RIGI, RINT1, RNASE2, RNASE3, RO60, RPS27A, RPS6KA3, RTEL1, RUNX1, RXRA, RYR1, S100A8, S100A9, SCARB1, SCARB2, SCD, SCN1A, SCN5A, SCN8A, SCT, SDC1, SDHA, SDHAF3, SDHB, SEC63, SELE, SELL, SELP, SEPSECS, SERPINA1, SERPINA3, SERPINA6, SERPINA7, SERPINE1, SFTPD, SHBG, SHH, SIRT1, SKIC2, SLAMF1, SLAMF6, SLAMF7, SLC10A1, SLC10A2, SLC16A2, SLC17A5, SLC22A12, SLC22A5, SLC25A4, SLC25A6, SLC2A1, SLC2A2, SLC2A4, SLC2A9, SLC31A1, SLC6A3, SLC6A4, SLCO1B1, SLCO1B3, SLPI, SMAD2, SMAD3, SMAD4, SMARCA4, SMC1A, SMPD1, SNAI1, SNCA, SNRPN, SNX27, SOCS1, SOCS3, SOD1, SOD2, SOD3, SORD, SOS1, SOX9, SP1, SPINK1, SPP1, SPTAN1, SQSTM1, SRC, SREBF1, SREBF2, SRY, SSB, SST, ST6GAL1, STAT1, STAT3, STAT4, STAT5A, STAT6, STIM1, STK11, SULT1A3, SYK, SYP, TAC1, TBX21, TCF3, TEK, TERT, TF, TFRC, TG, TGFA, TGFB1, TGFB2, TGFB3, TGFBR2, TGM1, TGM2, TH, THBD, THBS1, THY1, TIMD4, TIMP1, TIMP3, TKT, TLR2, TLR3, TLR4, TLR5, TLR7, TLR8, TLR9, TNF, TNFAIP3, TNFRSF10A, TNFRSF10B, TNFRSF11B, TNFRSF13C, TNFRSF17, TNFRSF1A, TNFRSF1B, TNFRSF4, TNFSF10, TNFSF11, TNFSF12, TNFSF13, TNFSF13B, TNFSF4, TNIP1, TNNI3, TOP1, TOP2A, TP53, TP73, TPH1, TPI1, TPMT, TPO, TREX1, TRH, TRIM21, TRMU, TSC2, TSHR, TSNAX, TSPAN12, TSPAN17, TSPO, TTC21A, TTR, TUBB, TXN, TXNRD1, TYK2, TYMP, TYMS, TYR, UBE2L3, UBE2NL, UCN3, UCP2, UGGT2, UGT1A1, UGT1A3, UGT1A6, UGT1A9, UGT2B7, UROD, USP18, VCAM1, VDAC1, VDR, VEGFA, VEGFB, VIM, VIP, VKORC1, VTN, VWF, WNT4, WT1, XBP1, XDH, XIAP, XRCC5, XRCC6, YAP1, YBX1, ZEB2

Column: DataSheet2.XLSX-Drug_targets-Gene_Symbol
Caption: Click here for additional data file
Genes (832): ABCB1, ABCC1, ABCC9, ABCG2, ABL1, ACE, ACHE, ACP1, ACVRL1, ADA, ADAM10, ADAM17, ADAMTS5, ADH1B, ADH1C, ADK, ADORA1, ADORA2A, ADORA2B, ADORA3, ADRA1B, ADRA2A, ADRA2B, ADRA2C, ADRB2, AGTR1, AHCY, AHR, AKR1A1, AKR1B1, AKR1B10, AKR1C1, AKR1C2, AKR1C3, AKR1C4, AKT1, AKT2, ALDH1A1, ALK, ALOX12, ALOX15, ALOX5, ALOX5AP, ALPG, ALPL, AMD1, AMPD2, ANPEP, AOC3, APEX1, APH1A, APH1B, APP, AR, ARG1, ATM, ATP12A, ATP1A1, ATP2A1, ATR, AURKA, AURKB, AVPR1A, AVPR1B, AVPR2, AXL, BACE1, BACE2, BAZ2A, BAZ2B, BCHE, BCL2L1, BDKRB1, BDKRB2, BLK, BMX, BRAF, BRD2, BRD3, BRD4, BRPF1, BTK, C3AR1, C5AR1, CA1, CA12, CA13, CA14, CA2, CA3, CA4, CA5A, CA5B, CA6, CA7, CA9, CACNA2D1, CACNA2D2, CALCRL, CALM1, CALM2, CALM3, CAMK2B, CAMKK2, CAPN1, CARM1, CASP1, CASP3, CASP6, CASP7, CASP8, CAT, CBR1, CCKAR, CCKBR, CCNA1, CCNA2, CCNB1, CCNB2, CCNB3, CCND1, CCNE1, CCNE2, CCNH, CCNT1, CCR1, CCR3, CCR4, CCR5, CCR8, CD22, CD38, CD81, CDA, CDC25A, CDC25B, CDC45, CDC7, CDK1, CDK16, CDK2, CDK4, CDK5, CDK5R1, CDK6, CDK7, CDK8, CDK9, CECR2, CES1, CES2, CETP, CFD, CFTR, CHEK1, CHKB, CHRM1, CHRM2, CHRM3, CHRM4, CHRNA3, CHRNA7, CHRNB4, CHUK, CISD1, CLK1, CLK2, CLK3, CLK4, CMA1, CNR1, CNR2, COMT, COQ8B, CPB2, CPN1, CPT1A, CPT2, CREBBP, CRHR1, CSF1R, CSK, CSNK1A1, CSNK1D, CSNK1E, CSNK1G1, CSNK1G2, CSNK1G3, CSNK2A1, CSNK2A2, CTRB1, CTSA, CTSB, CTSC, CTSD, CTSG, CTSK, CTSL, CTSS, CTSV, CX3CR1, CXCR1, CXCR2, CYP11B1, CYP11B2, CYP17A1, CYP19A1, CYP1A2, CYP1B1, CYP24A1, CYP26A1, CYP26B1, CYP2A6, CYP2C19, CYP2C9, CYP3A4, CYP51A1, DAGLA, DAO, DAPK1, DAPK3, DCTPP1, DHFR, DLG4, DNM1, DNMT1, DNMT3B, DNTT, DOT1L, DPP4, DRD2, DRD3, DRD4, DUSP3, DUT, DYRK1A, DYRK1B, DYRK2, DYRK3, EDNRA, EGFR, EGLN1, EHMT1, EHMT2, EIF2AK2, ELANE, ENPP2, EPHA1, EPHA2, EPHA3, EPHA4, EPHA5, EPHA6, EPHB2, EPHB3, EPHB4, EPHX1, EPHX2, ERBB2, ERBB4, ERN1, ESR1, ESR2, ESRRA, EZH1, EZH2, EZR, F10, F12, F2, F2RL1, F3, F7, F9, FAAH, FABP1, FABP2, FABP3, FABP4, FABP5, FADS1, FAP, FASN, FBP1, FDFT1, FES, FFAR1, FFAR4, FGF1, FGFR1, FGR, FHIT, FKBP1A, FKBP5, FLT1, FLT3, FLT4, FNTA, FNTB, FOLH1, FPR1, FTO, FUCA1, FYN, G6PD, GAA, GABBR1, GABBR2, GABRA1, GABRA2, GABRA3, GABRA5, GABRB2, GABRB3, GABRG2, GABRR1, GAK, GALR1, GALR2, GAPDH, GBA1, GBA2, GCGR, GCK, GDA, GHSR, GLI1, GLO1, GLRA1, GLRA2, GLUL, GNPAT, GNRHR, GPBAR1, GPR139, GPR35, GPR55, GPR88, GRK1, GRK6, GRM1, GRM2, GRM4, GRM5, GRM7, GRM8, GSK3A, GSK3B, GSR, GSTA1, GSTK1, HAO1, HCAR2, HCK, HCRTR1, HCRTR2, HDAC1, HDAC10, HDAC11, HDAC3, HDAC4, HDAC5, HDAC6, HDAC7, HDAC8, HIF1A, HIPK2, HLA-A, HMGCR, HNF4A, HPGDS, HPSE, HRAS, HRH1, HRH3, HSD11B1, HSD11B2, HSD17B1, HSD17B2, HSD17B3, HSP90AA1, HSP90AB1, HSP90B1, HSPA1A, HSPA5, HSPA8, HTR1A, HTR2A, HTR2B, HTR2C, HTR6, HTR7, IARS1, ICAM1, IDO1, IGF1R, IGFBP3, IKBKB, IKBKE, IL1B, IL2, IL6, ILK, IMPDH1, IMPDH2, INMT, INSR, IRAK4, ITGA2B, ITGA4, ITGAL, ITGB1, ITGB2, ITGB3, ITK, JAK1, JAK2, JAK3, JUN, KCNA3, KCNA5, KCNH2, KCNK3, KCNMA1, KCNN1, KCNN2, KCNN3, KDM1A, KDM2A, KDM3A, KDM4A, KDM4C, KDM4E, KDM5A, KDM5C, KDM6B, KDR, KIF11, KIT, KLK5, KMT2A, KMT5A, LAP3, LCK, LDLR, LGALS3, LGALS4, LGALS8, LIMK2, LRRK2, LTA4H, LTB4R, LYN, LYPLA1, LYPLA2, MALT1, MAOA, MAOB, MAP2, MAP2K1, MAP2K3, MAP3K10, MAP3K11, MAP3K14, MAP3K20, MAP3K8, MAP3K9, MAP4K4, MAPK1, MAPK10, MAPK11, MAPK14, MAPK3, MAPK7, MAPK8, MAPK9, MAPKAPK2, MAPT, MARS1, MB, MC4R, MCL1, MDM2, MDM4, MELK, MERTK, MET, METAP1, METAP2, MGLL, MIF, MKNK1, MKNK2, MME, MMP1, MMP10, MMP12, MMP13, MMP14, MMP2, MMP3, MMP7, MMP8, MMP9, MPEG1, MPG, MPI, MPO, MST1R, MTAP, MTNR1A, MTNR1B, MTOR, MTTP, MYLK, NAAA, NAMPT, NAT1, NCOA2, NCOR1, NCOR2, NCSTN, NEK1, NEK2, NEK6, NGFR, NMUR2, NOD1, NOS1, NOS2, NOS3, NOTUM, NOX4, NPBWR1, NPC1L1, NPY5R, NQO1, NQO2, NR1H3, NR1H4, NR1I2, NR1I3, NR3C1, NR3C2, NTRK1, NTRK3, NUAK1, OAT, OGA, OPRD1, OPRK1, OPRL1, OXER1, OXTR, P2RX3, P2RX7, P2RY1, P2RY11, P2RY12, PAK1, PAK4, PARG, PARP1, PARP2, PBK, PBRM1, PCSK7, PDCD4, PDE10A, PDE1B, PDE2A, PDE3A, PDE3B, PDE4A, PDE4B, PDE4C, PDE4D, PDE5A, PDE6C, PDE7A, PDE9A, PDGFRA, PDGFRB, PDK1, PDPK1, PER2, PFKFB3, PGC, PGGT1B, PGK1, PGR, PHF8, PI4KB, PIK3CA, PIK3CB, PIK3CD, PIK3CG, PIK3R1, PIM1, PIM2, PIM3, PIP4K2C, PITRM1, PKM, PKN1, PLA2G10, PLA2G1B, PLA2G2A, PLA2G2D, PLA2G2E, PLA2G4A, PLA2G5, PLA2G7, PLAA, PLAU, PLEC, PLK1, PLK4, PNMT, PNP, POLB, PPARA, PPARD, PPARG, PPIA, PPM1B, PPP1CA, PPP2CA, PPP2R5A, PRCP, PREP, PRKAA2, PRKAB1, PRKACA, PRKAG1, PRKCA, PRKCB, PRKCD, PRKCE, PRKCG, PRKCH, PRKCQ, PRKCZ, PRKD1, PRKDC, PRKX, PRMT1, PRMT7, PRSS1, PSEN1, PSEN2, PSENEN, PSMB1, PSMB2, PSMB5, PSMB8, PSMB9, PTAFR, PTGDR, PTGDR2, PTGER1, PTGER2, PTGER3, PTGER4, PTGES, PTGFR, PTGIR, PTGS1, PTGS2, PTK2, PTK2B, PTK6, PTPN1, PTPN11, PTPN13, PTPN2, PTPN22, PTPN6, PTPRA, PTPRC, PTPRF, PTPRS, PYGL, PYGM, QARS1, QDPR, QPCT, QTRT1, RAF1, RAMP1, RARA, RARB, RARG, RARS1, RBP4, RCOR1, RELA, REN, RET, RGS4, RNASEH1, RNPEP, ROCK1, ROCK2, RORA, RORB, RORC, ROS1, RPS6KA2, RPS6KA3, RPS6KA5, RPS6KB1, RXRB, SAE1, SCARB1, SCD, SCN1A, SCN5A, SCN9A, SELE, SELL, SELP, SERPINA6, SERPINE1, SETD2, SETD7, SETDB1, SGK1, SHBG, SHH, SIGMAR1, SIRT2, SLC10A1, SLC10A2, SLC16A1, SLC1A2, SLC22A12, SLC22A6, SLC28A2, SLC29A1, SLC37A4, SLC5A1, SLC5A2, SLC5A4, SLC6A1, SLC6A11, SLC6A12, SLC6A13, SLC6A2, SLC6A3, SLC6A4, SLC9A1, SMARCA4, SMO, SMS, SMYD2, SOAT1, SOAT2, SQLE, SRC, SRD5A1, SRD5A2, SRM, SSTR3, STAT3, STAT6, STS, SUV39H1, SYK, TAAR1, TACR1, TACR2, TACR3, TAS2R31, TBK1, TBXA2R, TDP1, TEK, TERT, TGFB1, TGFBR1, TGFBR2, TGM2, THRA, THRB, TK1, TK2, TLR4, TLR7, TLR8, TLR9, TMIGD3, TNF, TNFRSF1A, TNKS, TNKS2, TNNI3K, TOP1, TOP2A, TPMT, TPO, TRAP1, TRPA1, TRPC3, TRPC6, TRPM8, TRPV1, TTK, TTL, TTR, TUBB1, TUBB3, TXK, TYK2, TYMP, TYMS, TYR, TYRO3, UBA2, UGCG, UGT2B7, UPP1, UQCRB, VCAM1, VDR, VEGFA, WEE1, WNT3A, XDH, XIAP, YES1, YWHAG

Column: DataSheet2.XLSX-PPI_anylsis-name
Caption: Click here for additional data file
Genes (269): ABCB1, ABCC1, ABCG2, ABL1, ACE, ACHE, ACP1, ADA, ADH1B, ADH1C, ADORA2A, ADRB2, AGTR1, AHCY, AHR, AKR1A1, AKT1, AKT2, ALK, ALOX5, ALPL, ANPEP, AOC3, APEX1, APP, AR, ARG1, ATM, ATP12A, AURKA, AURKB, AVPR2, BCHE, BCL2L1, BLK, BRAF, BTK, C5AR1, CASP1, CASP3, CASP7, CASP8, CAT, CCNA2, CCNB1, CCND1, CCNE1, CCR3, CCR5, CD22, CD38, CDK1, CDK2, CDK4, CDK5, CDK6, CES1, CETP, CFTR, CHKB, CHUK, CNR1, COMT, CPT1A, CPT2, CSK, CTSB, CTSD, CTSG, CTSL, CX3CR1, CXCR1, CXCR2, CYP17A1, CYP19A1, CYP1A2, CYP1B1, CYP2A6, CYP2C19, CYP2C9, CYP3A4, DHFR, DNMT1, DPP4, DRD2, DRD3, DRD4, EGFR, EIF2AK2, ELANE, EPHX1, EPHX2, ERBB2, ERN1, ESR1, ESR2, EZH2, F10, F2, F3, F7, F9, FABP1, FASN, FGFR1, FHIT, FLT1, FLT3, G6PD, GABRG2, GAPDH, GCK, GLUL, GSK3B, GSR, GSTA1, HDAC1, HIF1A, HLA-A, HMGCR, HNF4A, HRAS, HRH1, HSP90AA1, HSP90B1, HSPA1A, HSPA5, HSPA8, HTR1A, HTR2A, HTR2C, ICAM1, IGF1R, IGFBP3, IL1B, IL2, IL6, INSR, ITGA2B, ITGA4, ITGAL, ITGB1, ITGB2, ITGB3, JAK1, JAK2, JUN, KCNH2, KDR, KIT, KMT2A, LCK, LDLR, LGALS3, LYN, MAOA, MAOB, MAP2K1, MAPK1, MAPK10, MAPK14, MAPK3, MAPK8, MAPK9, MAPT, MB, MCL1, MDM2, MET, MIF, MMP1, MMP14, MMP2, MMP3, MMP7, MMP9, MPO, MTOR, MTTP, NAMPT, NAT1, NGFR, NOS1, NOS2, NOS3, NOX4, NQO1, NR1H4, NR1I2, NR1I3, NR3C1, PARP1, PDE5A, PDGFRA, PDGFRB, PIK3CA, PIK3CG, PIK3R1, PLAU, PPARA, PPARD, PPARG, PRKAB1, PRKCA, PRKCD, PRKCZ, PTGS1, PTGS2, PTK2, PTK2B, PTPN22, PTPRC, PYGL, QDPR, RAF1, RARA, RARB, RBP4, RELA, REN, RET, RPS6KA3, SCARB1, SCD, SCN1A, SCN5A, SELE, SELL, SELP, SERPINA6, SERPINE1, SHBG, SHH, SLC10A1, SLC10A2, SLC22A12, SLC6A3, SLC6A4, SMARCA4, SRC, STAT3, STAT6, SYK, TEK, TERT, TGFB1, TGFBR2, TGM2, TLR4, TLR7, TLR8, TLR9, TNF, TNFRSF1A, TOP1, TOP2A, TPMT, TPO, TTR, TYK2, TYMP, TYMS, TYR, UGT2B7, VCAM1, VDR, VEGFA, XDH, XIAP

Column: fphar-12-683707.nxml--Gene_symbol
Caption: were collected, namely, GAPDH, IL6, AKT1, VEGFA, TNF, EGFR, SRC, MAPK3, CASP3, and JUN (**Table 1**)  Ten key targets of Hugan tablets in treating DILIGAPDHIL6AKT1VEGFATNFEGFRSRCMAPK3CASP3JUN
Genes (10): AKT1, CASP3, EGFR, GAPDH, IL6, JUN, MAPK3, SRC, TNF, VEGFA

Column: DataSheet1.doc-23-Gene_Symbol
Caption: Click here for additional data file
Genes (23): ABCB1, ABCC1, ABCG2, ABL1, ACE, ACHE, ACP1, ADA, ADH1B, ADH1C, ADORA2A, ADRB2, AGTR1, AHCY, AHR, AKR1A1, AKT1, AKT2, ALK, ALOX5, ALPL, ANPEP, AOC3

Column: DataSheet1.doc-24-No_1; DataSheet1.doc-24-Gene_Symbol
Caption: Click here for additional data file
Genes (24): APEX1, APP, AR, ARG1, ATM, ATP12A, AURKA, AURKB, AVPR2, BCHE, BCL2L1, BLK, BRAF, BTK, C5AR1, CASP1, CASP3, CASP7, CASP8, CAT, CCNA2, CCNB1, CCND1, CCNE1

Column: DataSheet1.doc-25-Gene_Symbol
Caption: Click here for additional data file
Genes (24): CCR3, CCR5, CD22, CD38, CDK1, CDK2, CDK4, CDK5, CDK6, CES1, CETP, CFTR, CHKB, CHUK, CNR1, COMT, CPT1A, CPT2, CSK, CTSB, CTSD, CTSG, CTSL, CX3CR1

Column: DataSheet1.doc-26-Gene_Symbol
Caption: Click here for additional data file
Genes (24): CXCR1, CXCR2, CYP17A1, CYP19A1, CYP1A2, CYP1B1, CYP2A6, CYP2C19, CYP2C9, CYP3A4, DHFR, DNMT1, DPP4, DRD2, DRD3, DRD4, EGFR, EIF2AK2, ELANE, EPHX1, EPHX2, ERBB2, ERN1, ESR1

Column: DataSheet1.doc-27-Gene_Symbol
Caption: Click here for additional data file
Genes (24): ESR2, EZH2, F10, F2, F3, F7, F9, FABP1, FASN, FGFR1, FHIT, FLT1, FLT3, G6PD, GABRG2, GAPDH, GCK, GLUL, GSK3B, GSR, GSTA1, HDAC1, HIF1A, HLA-A

Column: DataSheet1.doc-28-No_1; DataSheet1.doc-28-Gene_Symbol
Caption: Click here for additional data file
Genes (24): HMGCR, HNF4A, HRAS, HRH1, HSP90AA1, HSP90B1, HSPA1A, HSPA5, HSPA8, HTR1A, HTR2A, HTR2C, ICAM1, IGF1R, IGFBP3, IL1B, IL2, IL6, INSR, ITGA2B, ITGA4, ITGAL, ITGB1, ITGB2

Column: DataSheet1.doc-29-No_1; DataSheet1.doc-29-Gene_Symbol
Caption: Click here for additional data file
Genes (24): ITGB3, JAK1, JAK2, JUN, KCNH2, KDR, KIT, KMT2A, LCK, LDLR, LGALS3, LYN, MAOA, MAOB, MAP2K1, MAPK1, MAPK10, MAPK14, MAPK3, MAPK8, MAPK9, MAPT, MARS1, MB

Column: DataSheet1.doc-30-No_1; DataSheet1.doc-30-Gene_Symbol
Caption: Click here for additional data file
Genes (24): MCL1, MDM2, MET, MIF, MMP1, MMP14, MMP2, MMP3, MMP7, MMP9, MPO, MTOR, MTTP, NAMPT, NAT1, NGFR, NOS1, NOS2, NOS3, NOX4, NQO1, NR1H4, NR1I2, NR1I3

Column: DataSheet1.doc-31-No_1; DataSheet1.doc-31-Gene_Symbol
Caption: Click here for additional data file
Genes (24): NR3C1, PARP1, PDE5A, PDGFRA, PDGFRB, PIK3CA, PIK3CG, PIK3R1, PLAU, PPARA, PPARD, PPARG, PRKAB1, PRKCA, PRKCD, PRKCZ, PTGS1, PTGS2, PTK2, PTK2B, PTPN22, PTPRC, PYGL, QDPR

Column: DataSheet1.doc-32-No_1; DataSheet1.doc-32-Gene_Symbol
Caption: Click here for additional data file
Genes (24): RAF1, RARA, RARB, RARS1, RBP4, RELA, REN, RET, RPS6KA3, SCARB1, SCD, SCN1A, SCN5A, SELE, SELL, SELP, SERPINA6, SERPINE1, SHBG, SHH, SLC10A1, SLC10A2, SLC22A12, SLC6A3

Column: DataSheet1.doc-33-Gene_Symbol
Caption: Click here for additional data file
Genes (24): SLC6A4, SMARCA4, SRC, STAT3, STAT6, SYK, TEK, TERT, TGFB1, TGFBR2, TGM2, TLR4, TLR7, TLR8, TLR9, TNF, TNFRSF1A, TOP1, TOP2A, TPMT, TPO, TTR, TYK2, TYMP

Column: DataSheet1.doc-34-Gene_Symbol
Caption: Click here for additional data file
Genes (8): TYMS, TYR, UGT2B7, VCAM1, VDR, VEGFA, XDH, XIAP
